Paper: PMC12094233
Source: Rummagene, which extracts columns of genes from supplementary tables. Genes are given as human symbols even where the study used another organism, and not in the table's order.

Column: sciadv.adu8678_sm.pdf-5-Unnamed_0
Genes (14): RPS15 RPS17 RPS20 RPS28 RPS23 RPS27 RPS21 RPS19 RPS18 RPS13 RPS26 RPS16 RPS24 RPS25

Column: sciadv.adu8678_sm.pdf-13-Deprivation
Genes (5): BTK SH2D1A CD40LG IL2RG DLL1
